Gene lists read by software from the paper's tables and supplementary files (Rummagene). Names were converted to human gene symbols, whatever the organism studied; row order is not kept.

Genes (101): RIPK2, LPAR1, EGR2, TRIO, TAS2R4, MYC, SCGN, BANF1, COL11A1, SLC26A2, SSPN, SST, GJA5, RPS9, ISG15, NKD1, TPX2, FABP6, PTHLH, SPP1, ETV4, PDCD4, CA2, PHGDH, CSNK2B, MMP7, GPX3, JUNB, FMO1, PRKCB, ALDH8A1, VIP, BGN, FXYD1, SFN, LIFR, BMP2, ABCB11, ANLN, SULT2B1, S100A1, ACADS, THY1, ALDOB, DYRK1A, INHBA, CNTFR, CALB2, MAL, ATP6V1F, S100A4, CXCL16, IL2RG, POLR2E, TIMP1, SLC7A5, REEP6, SECTM1, SLC30A10, CLU, RXRG, MDK, ATP6V0C, CDH3, DCTPP1, CADM3, PMEPA1, GCNT2, AZGP1, WNT2, TEAD4, TRIP13, GAD1, PDX1, GLRX, NME1, UCP2, ABCA8, MT2A, GAL, TGFBI, EXOSC5, FCN1, TNFRSF12A, AHCY, RFC3, TNNI3, NR0B2, SSBP1, CELSR1, LY6E, WDR74, B2M, PDK4, TRIB3, KLK10, DVL2, MON2, SYCP1, HMGA1, PRDX4
Column: ct9-11-e00210-s002.xlsx-ST5_-_GSEA-Unnamed_8
Caption: SUPPLEMENTARY MATERIAL

Genes (123): IL2RG, PYGM, PCBP1, MDK, GAD1, CUL1, SH3GL2, MSX1, NHERF1, CLU, CD14, CITED2, G6PC1, RFC3, BCAN, CCND1, EXOSC5, CSE1L, TIMP1, PTPN21, LIFR, OMD, ECH1, SLC30A10, SLC7A5, FGF17, NOP56, CRABP2, CEL, THY1, GCG, REEP6, INHBA, GSN, BCAR3, SRPX, CDKN2B, SCN9A, DCN, KRT13, SLC26A2, AHCY, CD36, SOX10, ABCA6, SST, LY6E, CYP2S1, P2RY14, LSP1, FJX1, UGT2B17, GZMB, IFNGR2, PMEPA1, CCNO, HDAC6, KRT17, PF4, GAL, CYP4B1, FBLN2, CPM, NEGR1, CXCL3, FOSB, CDK4, ZBTB16, AURKA, CACNA1A, CA4, SELENOP, SCG2, CXCL11, NME1, LAMTOR5, PABPC1, MMP11, IRF4, AXIN2, EPHB4, HMGA1, VAMP5, ECT2, TNFRSF12A, GSG1, SORD, SFN, HSD17B10, S100A1, RXRG, MARCO, EREG, TGFBI, CDC25B, DST, ATF3, STC2, FGF18, MYBL2, FOXA2, E2F1, CANT1, EFHC1, IFI27, SERPINE1, LTB, UGP2, PSENEN, S100A11, UNC5C, CXCL13, CHPF, MYC, ETFDH, ABCG2, TMEM100, HBB, IFITM3, COL1A1, ATOX1, FOS, TK1
Column: ct9-11-e00210-s002.xlsx-ST5_-_GSEA-Unnamed_9
Caption: SUPPLEMENTARY MATERIAL

Genes (124): MYOT, BIRC5, PHLDA1, THY1, ISG15, CRABP1, SORD, VAMP8, RAE1, SCD, NEK2, CXCL10, MSH5, HTR7, PCSK2, HEYL, GCNT2, F10, SCG2, DCN, TMEM97, CXCL11, CNTFR, SLC20A1, JAG2, CAVIN2, ABCG2, MET, OLR1, ADGRG1, ATRX, IL32, IFITM1, CD160, HMGA1, CD36, COMP, IL1R2, MYBL2, TGFBI, PDX1, KCNMA1, LYPD3, MIF, TCF7, CXCL1, CBX3, HPGD, PSAT1, RPS14, TLR3, ACADS, KRT8, SMOX, QDPR, PLA2G2A, LTF, KLF4, SLC34A3, NAP1L2, TPX2, KLK10, B4GALNT2, RTN1, GNGT1, MYC, TIMP1, GLS2, SLPI, TIMM9, SLC23A1, PDZK1IP1, EFNA3, SNCG, MT2A, SERPINB5, FHL1, KAT2A, FOSB, SMPDL3A, DTX1, SLC6A6, CEL, GRINA, CALB2, AURKA, ABCA1, PMEPA1, LGALS1, CD74, ECH1, PDE6G, ADRM1, E2F1, NME1, SPP1, ABCA9, PACRG, EGR1, PCSK1, STC2, INHBA, RETSAT, ATP5MC2, CD14, ABR, FGL2, DOP1A, LSR, NHERF1, VTN, CXCL13, TNFRSF12A, SBNO2, G6PD, CADM2, HS6ST2, LTBP2, CAV1, COX7A1, CA2, YWHAE, CDC25B, ID1
Column: ct9-11-e00210-s002.xlsx-ST5_-_GSEA-Unnamed_10
Caption: SUPPLEMENTARY MATERIAL

Genes (130): CXCL16, DUSP14, F10, CLDN5, NPM1, PERP, ACAA2, WNT5A, SLC7A11, SORD, IGF2, PDCD4, SLC2A1, CTSV, HPRT1, HSPD1, DUSP4, SELENOP, IL4I1, RFC3, IGFBP4, JAG1, NTNG1, P2RY4, CD1D, ACHE, GCG, CDKN3, JAG2, IFITM1, ATP6V1F, ADH1C, CA1, CNN2, SOD3, ABCA5, STC2, RRAS, SPARC, AXIN2, MSX1, PCOLCE2, BGN, CRABP2, SLCO1A2, NAA11, PYGM, SOX10, CSRP1, S100A11, GRM8, HSD17B10, PYCR1, SULT2B1, SCN8A, EIF4E3, CXCL12, PSAT1, CDK4, MMP3, KRT19, B3GNT3, LTB, SULT1A1, CTHRC1, MET, MYO15A, ACVRL1, DCN, CXCL11, LFNG, MYC, ABCD2, MT1E, BYSL, SYNGR2, CELSR1, FOS, AKT3, PTEN, CEP72, TMEM97, JUNB, SLC25A6, HNRNPA3, CCND1, BID, CAVIN1, ATF5, GLRX, DOP1A, HSPA5, PCP4, CFB, SHH, COMP, ANXA9, KLF2, DKC1, ABCA1, LUM, PCSK9, PDK4, HMGA1, FGL2, NR1H4, PHLDA1, DHRS2, INSM1, LY6E, IFI27, RICTOR, S100A4, PMEPA1, THY1, NELFCD, TPH1, PPM1A, GNG2, NME4, NEK2, RETSAT, CX3CL1, RTN1, SRPRB, ATF3, NQO1, NCAM1, CXCL10, CTSE
Column: ct9-11-e00210-s002.xlsx-ST5_-_GSEA-Unnamed_11
Caption: SUPPLEMENTARY MATERIAL

Genes (129): FBL, ABCA6, RXRG, MYL9, NOP56, BMP2, PPA1, C2, GLS2, CAVIN1, BCAP31, RPS10, MT2A, SLC25A20, ODC1, IFITM3, PTP4A3, NPM1, KLF4, CBX3, SYNE1, FAS, SECTM1, SOX9, CSRP1, ECH1, INSL5, CD14, CCL20, WWTR1, KDELR3, IL23A, SNTB1, ATOX1, LGALS3, HEBP1, KAT2B, CCR2, CDK1, DKK1, NCAPH, SHMT2, PSENEN, UBE2C, IFI30, ABCA1, LY6E, TAGLN, PENK, CLDN8, PMVK, LAMP3, SCUBE1, HOMER1, S100A11, DSC3, SCGN, SIGMAR1, TIMP1, TNFSF9, TGM1, PF4, UCP2, PCSK4, DHCR24, AURKA, STC1, SLC7A11, SPP1, PKLR, MYLK, P2RY4, GPX4, IL2RG, HSD11B2, THY1, PSMB2, ETS2, PLPP1, CFB, TRIP13, GZMB, ATP5PF, STC2, HSD17B2, ENPEP, PHLDA1, SPARC, SLC35B2, CAV1, ATP6V1F, AXIN1, AREG, JAG2, KIF4A, TSC2, CXCL10, POLR2F, HPGD, NOTCH3, NME1, CCN5, CFD, TMEM97, MYOM1, CHGA, TGIF2, CTNNB1, JPT1, HS6ST2, DSCC1, CP, ADRM1, CDA, KIF2C, GLIPR2, MAOA, VPS45, ATF3, CPAP, LTB, GYPC, GAS1, FOS, ASS1, MYC, EREG, TPX2, PTEN
Column: ct9-11-e00210-s002.xlsx-ST5_-_GSEA-Unnamed_12
Caption: SUPPLEMENTARY MATERIAL

Genes (125): DTX2, NHP2, TFF1, ASF1B, HNF1A, TP53, HPRT1, KCNJ8, EBI3, CKMT2, SHMT2, MADCAM1, NPM1, CD74, STC1, PDCD4, TCF7, NRXN2, MYH11, DKK1, PRDX4, IRF4, SFN, CXCL10, ACTG1, ENTPD5, BAX, TG, TNNI3, AURKA, EPB41L3, STC2, MYC, F10, NEDD4, CASP5, ADAMTS1, ECH1, CX3CL1, CTSV, MAOB, NEK2, SMS, B2M, ACADL, MMP1, FBL, NR3C2, PSMA2, CKS2, PLPP1, CENPN, PRDX2, HBEGF, LPIN1, PPP1R15A, RIPK2, CTHRC1, SCD, SERPINA1, BCL2L1, OLR1, CNTFR, CCND1, RHOB, SULT1A1, SLC2A4, UBE2N, F12, AOC3, MAPK10, PRDX5, DKC1, CTSH, ITGBL1, PFN1, MYOT, CDKN2A, CCL20, STMN1, ACOX1, HSPB1, HSPD1, THY1, SULT2B1, ANLN, KRT1, PDCD2L, MAGI2, TNRC6B, SFRP4, BRCA2, SGK1, EREG, SQLE, UBE2S, PRKAR2B, PRNP, SRPX, BSG, SLC22A5, BMP2, CYB5R3, NR1H4, XPOT, SERPINB5, PKLR, CCNO, GNAO1, SLC2A1, CD276, ATF3, FOS, GAD1, LFNG, GLRX, RFC4, IGFBP6, TNS1, PF4, SLIT3, OSM, FABP6, CDK4, HELZ2
Column: ct9-11-e00210-s002.xlsx-ST5_-_GSEA-Unnamed_13
Caption: SUPPLEMENTARY MATERIAL

Genes (122): RSL1D1, SPPL2A, RRP9, KAT2A, OLR1, PDLIM3, RIPK2, TOP2A, UBE2C, CSRP1, C3, LGALS3, DKK1, BCAP31, EFNA5, DHCR24, CXCR3, ADH1C, ADIPOR2, TUBB2A, TMEM50A, MYC, BUB1, CHPF, SYNJ1, IRAK1, SRI, LEF1, MET, CASP7, PERP, CBX8, CLDN9, PAICS, CXCL10, ADRM1, DHCR7, CDKN2A, QDPR, EPHB3, SPP1, TMPRSS6, CXCL6, PKP1, IRF4, SLC22A5, BGN, FJX1, SGCE, CAD, STXBP1, FOXA2, LTF, CCL20, CBX3, CELSR1, HBEGF, ABCA5, ESR2, ATF3, FEN1, CXCL9, FTL, HLA-C, IGFBP4, SCD, BCL2L1, PNPT1, SYNGR2, CCL13, GPX3, SCHIP1, ECH1, SCG2, NTHL1, VAMP8, CD36, NUFIP1, CDK1, RGS16, ACTG2, HMOX1, DST, HPRT1, PSMG1, IL2RG, EREG, NDUFC2, PRDX4, FAP, HSPB1, TNNI3, LDB3, CTSV, RPS3, AURKA, E2F1, PRAF2, CA4, SLC30A3, PRKG2, SELENOP, CPEB3, CLDN18, PLCG1, MAF, BMP6, ATP5MC1, BAX, RRP12, CFB, FXN, TOGARAM1, TENT5C, NR3C2, CITED2, UBE2T, FABP2, TNFSF9, MT1E, FADS2, CALR
Column: ct9-11-e00210-s002.xlsx-ST5_-_GSEA-Unnamed_14
Caption: SUPPLEMENTARY MATERIAL

Genes (117): GP1BA, TMEM158, PEX26, IFI30, CXCL10, RIPK2, TSPO, SULT2B1, HDAC5, NSDHL, SNTB1, KNTC1, F5, CDK2, PRDX5, HSPA5, EPHX2, TRIM29, SBNO2, AKAP7, CD79A, IL1A, PCNA, NCS1, HPRT1, NHERF1, SHE, LYAR, IL2RG, CLDN3, LAMC2, ADCY6, SLC67A1, CKS2, HSPB8, PCBD1, LGALS3, BANF1, CXCL11, FASN, SGK1, CSE1L, CACNA1F, PLAU, MMP3, MIF, BAX, GYPE, MYC, MPC1, TCOF1, FOSL1, VEGFA, RGS16, SFRP1, KIF2C, ABCA1, EIF2S2, CD209, RAN, IL6ST, CXCL9, POLD4, PMEPA1, CHGA, POLD1, EXOSC4, ADAMDEC1, AREG, TARP, LDHB, DDX25, NR3C1, GAL, CTSD, MET, RPL39, RRP9, AURKA, CDK1, PA2G4, DUSP4, ISG15, ADAM12, PHGDH, MTHFD2, GMPR, IFITM3, CFD, TP53INP2, SLC1A5, TAT, SERPINA1, SLC16A7, OLFM1, RHOB, KAT2A, IL16, ENDOD1, LUM, CBR3, NOTCH3, HDAC2, PTGDS, STC1, RHCG, CENPF, CD37, MT2A, KCNE2, SRI, LY6E, PF4, CLU, SNCA, FLNC, VCAN
Column: ct9-11-e00210-s002.xlsx-ST5_-_GSEA-Unnamed_15
Caption: SUPPLEMENTARY MATERIAL

Genes (117): SCD, SQLE, ACADS, ECI2, H2AX, FSCN1, ATP8B1, RETSAT, PLAC8, PTPN21, RASAL2, CALR, POLR1D, RRP9, BGN, LEF1, CHPF, SLC16A3, SMS, PCSK9, ACADM, NR1H4, CR2, DHCR24, HSPA2, MEP1A, HPRT1, CCND1, CADM3, WNT5B, SORD, TMEM97, NELFCD, CKS1B, EREG, CXCL11, BCAN, MT2A, NR3C1, S100A10, PRSS3, IFITM2, AKT1S1, TNNC1, EDF1, OLR1, C2, CLPB, IL1A, DHCR7, HELZ2, TIMM10, MIF, ZBTB16, FBP1, SLC25A6, TUBB, AQP3, PRKACA, CDKN2A, CLIC3, LYN, KAT2B, SPP1, ANXA4, CX3CL1, PTEN, SERPINA10, PLCB1, MYC, SULT1B1, ASNS, KRT1, MYLK, VCAN, INHBB, SKP2, DCN, PTH1R, ATF3, ATF5, SRM, MTHFD2, ACE, CNTN1, UBE2S, MGLL, HSPB8, WNT5A, IL1B, TMPRSS3, RPS5, ANXA9, ELP4, CXCL3, PMEPA1, NOP56, NSDHL, S100A4, SSPN, PRDX1, LAMP3, ETFDH, SERPINB5, BID, CYP46A1, HLA-DMA, JAG2, IFITM3, TIMP1, CXCL13, CFP, IDH2, KIF2C, CBX3, ETFB, ABCA1
Column: ct9-11-e00210-s002.xlsx-ST5_-_GSEA-Unnamed_16
Caption: SUPPLEMENTARY MATERIAL

Genes (110): RGS16, SRXN1, B2M, RRP9, CD14, CYP8B1, LGALS1, FOS, MYLK, MT1E, COL3A1, EFNA3, EPSTI1, TPM2, MYBL2, PDLIM3, TIMP1, SDHC, MYD88, ETFB, SOX9, NHP2, NMU, SPARCL1, ADAMTS1, RBM5, CACNA1A, ETFDH, JAG2, NME1, HSPD1, RBCK1, EPHX1, MAPRE1, MAL2, GALK1, IL4I1, CCND1, PABPC1, GP1BA, NOLC1, ACOX1, BST2, CASP7, CPT1A, MYH11, EFHC1, MDK, COMT, CRABP1, FEN1, HBEGF, FLNC, GPX2, RETSAT, SLC2A1, CAV1, EXOSC5, CDK2, NCAPH, E2F1, CD79B, KAT2A, MEFV, TMEM97, UBE2I, SRP14, HPRT1, ALYREF, CXCL11, MSH2, CD36, GYPC, ABCG4, RPS19, ADAM12, CXCL12, CCNB2, KIF4A, ACTG1, PROS1, AKR1B10, E2F5, FEZ1, PTPN21, HBB, MLLT11, FADS2, REG1A, TSC1, CEBPB, LY6E, CD79A, PPIA, TNNC2, RFC3, OSM, IL1A, DUSP14, COL5A2, NR0B2, PPARD, CXCL1, CDC45, AURKA, C1QC, MRPS12, ACKR1, PLAUR, CTSH
Column: ct9-11-e00210-s002.xlsx-ST5_-_GSEA-Unnamed_17
Caption: SUPPLEMENTARY MATERIAL

Genes (109): SNCG, PNMT, IL1A, UBE2S, WNT6, MMP9, U2AF1, IL10RA, PIK3CG, LAMTOR5, CASP7, SDHC, PRDX1, CDC25B, PRDX4, TOP2A, CXCL3, PCSK1, NXT1, SSRP1, STC1, BMP2, GPD1L, ACTG1, OASL, MYL9, B2M, APEX1, AREG, ODC1, MAD2L1, PUS1, POLR2F, NR3C1, RAB27A, PF4, AQP7, KIT, BSG, C2, MRPL34, SCARB1, TFF1, EXOSC4, CD3E, ISG15, TAGLN, CYP46A1, HSD17B11, CSF2RB, TTK, DCLRE1B, IGF2, ATF3, ABCD2, SDF2L1, ABCG4, VCAN, EIF2S2, CCND1, CKS2, SLC34A3, ALDOC, LRP10, GPD1, CXCL11, HBEGF, DDIT4, IFITM1, CD48, SOCS1, MMP1, MEP1A, MXI1, STBD1, COL1A1, HSPE1, PFN1, CD36, TMPRSS6, SYNGR2, COL3A1, MIGA2, YWHAB, CTSV, F7, PROCR, RGS16, NCOA7, PCNA, KPNA2, UGT2B17, CLDN8, HDAC9, NEK2, F13A1, MSX1, BUB1, KIF20A, NFYA, LDHA, HSPA5, CDA, GALK1, PIF1, INHBB, GPER1, RHOB, HES6
Column: ct9-11-e00210-s002.xlsx-ST5_-_GSEA-Unnamed_18
Caption: SUPPLEMENTARY MATERIAL

Genes (104): FUCA1, TALDO1, GPX3, SCUBE2, LIG1, MPG, APOC1, IL6, CLDN4, PERP, FOSL1, TIMM50, ACKR1, RPS9, ARHGDIA, BATF2, MCM2, CXCR4, FBLN1, CD81, OLR1, NRAP, RRP9, LDHA, NR4A1, ALDOC, SOD3, LY86, CENPA, FABP1, GP1BA, BUB1, TNFRSF12A, PKLR, SYNGR2, CD1D, STMN1, ABCD2, CFB, MYBL2, GLRX, CAP2, RPS6, IL1B, PRDX4, CCT6A, SGK1, NDUFB7, GGH, MMP1, TNFSF9, CTSE, CCNB2, EIF4EBP1, CCL20, BCAR3, POLR2J, JUNB, MPP2, PF4, HSP90AB1, COX4I1, GDNF, NR4A3, NEUROG3, CR1, POLR3K, IL1R2, IGFBP4, TCN2, CCND2, DSCC1, NOLC1, TMPRSS3, RAPGEF5, GPR18, PDZK1, KRT5, NTRK3, EXOSC5, BRCA2, EDN2, DPYD, PEX11A, LTB, IFITM1, IQGAP2, CDC42BPA, APOC2, HSPB8, PEA15, PROCR, RFC4, GSN, TNFRSF11B, CXCL9, CCND1, KDELR3, CLN6, PMAIP1, SULF2, LY6E, DMTN, STAB1
Column: ct9-11-e00210-s002.xlsx-ST5_-_GSEA-Unnamed_19
Caption: SUPPLEMENTARY MATERIAL

Genes (107): EPSTI1, AKAP12, TIMM13, SQOR, CAV1, GTF2A2, ATP5MC1, CCL20, SLC28A2, AQP3, CA12, DKC1, PHLDB1, ATF5, ATAD2, BMP6, IER3, PA2G4, EPHB2, SPARCL1, CDK1, AREG, MAD2L1, CORO1A, BHLHE40, PLPP3, UGT2B17, HPRT1, TIMP2, CETN2, ELOVL5, MMP9, ISG20, CLIC3, EXO1, IPO4, ITGA4, SPEG, CTSD, PLAU, TUBB2B, RPL36, GJB3, HSPA5, CDKN3, DUSP1, GRM8, TH, H2AZ1, DLC1, CENPA, AURKA, FAS, CDO1, IL1A, SORD, DDIT4, NECTIN4, SDHC, EPHX1, SLC16A7, POLA1, SOCS1, TENT5C, TNFRSF1B, SERPINE1, FXYD1, FBP1, RRP12, ECT2, EEF1AKMT1, CD81, GNAI1, STC1, SYT13, POSTN, RAPGEF6, NME1, TOP2A, IRAK2, PMEPA1, SFN, HLA-A, NOLC1, CEBPB, FCN1, POLE3, C3, CX3CL1, VTN, F12, RAN, HELZ2, HSPB8, MXI1, GLRX5, MAOA, ABCA9, GART, AKR1B10, CAP2, BCL10, CD48, EBI3, TXN, NOS2, TNFRSF12A
Column: ct9-11-e00210-s002.xlsx-ST5_-_GSEA-Unnamed_20
Caption: SUPPLEMENTARY MATERIAL

Genes (102): PRMT3, RETSAT, NANP, SULT1B1, DHCR24, CANT1, CCL19, SLC1A5, TXNIP, MUC1, BGN, NUMB, IL23A, DIAPH3, SLC5A5, H2AX, CACNA1F, CA12, CD48, SNAP91, EPHA2, KLK3, PRPS1, STAU1, RPL18, TUBG1, HLA-DQA1, ITIH5, NEXN, SULT2B1, EIF4EBP1, RIOK3, BATF2, CFH, SLC12A2, JUN, CD34, POLA2, CXCL9, SSPN, ABCB1, NAT1, CFB, BST2, TNFSF9, IL1A, TFF3, MAD2L1, PLAU, MAL2, COL1A1, S100A10, HOOK3, PRKAR2B, PRC1, MFAP5, JUNB, PXMP2, EIF2S2, MB, CA2, ATP5MF, ATP2B4, SERPINE1, FN1, RHOD, THY1, SLC29A1, CAVIN2, KCNMB1, MYL6B, MMP9, COX6B1, PIK3R5, LGALS3BP, IGFBP5, HSPH1, CAPG, SPARC, H4C3, CKB, NEFH, PAPSS2, AREG, KRT18, CHRNA5, FARSA, SNRPB, TOP2A, TOGARAM1, ZWINT, BHLHE40, TTK, TYMS, LIF, CDK7, CR2, ERCC2, ITGBL1, SELENBP1, DDX21, GNGT1
Column: ct9-11-e00210-s002.xlsx-ST5_-_GSEA-Unnamed_21
Caption: SUPPLEMENTARY MATERIAL

Genes (102): ATP5F1E, PCK1, BRCA2, GPX2, HSPB1, MPG, CENPF, HEY2, IFITM2, PAPSS2, RFC4, SLAMF7, PRDX4, ALDH8A1, SLC6A6, HMOX1, NUPR1, CXCL8, CD69, EBP, DBF4, IL1A, FADS1, ACTG2, GPX1, IER2, COL7A1, EPHX2, DCPS, PRKAR2B, SPP1, EPCAM, LYAR, GJB3, SPDEF, ENO1, GFUS, RIPK2, MGLL, C2, RAE1, HSD17B2, ISG20, HSP90AA1, PLA2G2A, PLAU, APLNR, CLDN9, CALB2, PPP1R3C, TROAP, CCL20, GZMA, PCDHB1, CAVIN2, VEGFA, SLC2A1, ATOX1, COL5A1, RCL1, MYL9, CRIP2, SDHC, C1QC, PF4, RHBDF2, PES1, BCKDHA, CLIC3, OAS3, BIRC5, DHCR7, SCG5, NHP2, AOC3, POLR2D, IFI30, SELL, DOCK4, SNCA, CKS1B, FCGR2B, CA1, EDN2, DUSP1, PDLIM3, SQLE, COMP, TP53INP2, CXCL2, FAP, EIF3B, KDELR3, P2RX4, TPD52L1, SCHIP1, RETSAT, MSRB1, IFNGR2, KCNE2, ITGB3, BMP2
Column: ct9-11-e00210-s002.xlsx-ST5_-_GSEA-Unnamed_22
Caption: SUPPLEMENTARY MATERIAL

Genes (97): CAV1, MRPL15, CASQ2, TST, FUS, H2AC25, HTRA1, BID, HLA-DRB1, NHERF4, DYNC1H1, MMP12, INHBB, MCM2, PDAP1, PF4, SERPINB6, SPARC, TOP2A, MMP9, AGRN, TENT5C, MAP6, NDUFB7, SYNE1, GREM1, PRKCE, PUS1, GYPC, CPAP, PPP2R2C, BCAP31, PSMB9, TSPAN7, UBE2L6, RAC2, MMP10, EPHX2, CLEC5A, RHOG, IL6, CLIC3, NR4A2, TMEM97, G0S2, DES, CDK4, ITGB2, IL10, DOCK10, ACRV1, EEF1B2, IER3, CKS2, CDK1, NR6A1, CHAC1, SNAP25, ABCA5, MATN3, PLAUR, SLC6A6, PSMG1, SCARB1, TNS1, IDO1, TNFSF9, ITGB1BP1, SLC23A1, CENPF, DDIT4, CXCR4, CCNF, TDO2, MYC, HSPB8, NME4, PTK2B, NOLC1, KRT15, SAC3D1, PGR, SLC7A1, PPP1R3C, PTGES3, ITIH5, MPP2, FABP4, THRB, HSPD1, EPHX1, CXCL11, CXCL12, NEFH, SIT1, CD69, UGDH
Column: ct9-11-e00210-s002.xlsx-ST5_-_GSEA-Unnamed_23
Caption: SUPPLEMENTARY MATERIAL

Genes (96): PMAIP1, TNNC1, CXCL8, MAP1B, DHCR24, IER3, KIF5A, CXCL12, PKM, BCL2, GSTO1, PLAU, EXOSC5, HSD17B6, GPX8, RRP9, SRM, NPM1, RIOK3, IL13RA2, STMN1, CYB5B, BCKDHA, IFI30, CX3CL1, CCL24, C5, IFITM3, BHLHE40, TTK, ADD2, BIK, HMOX1, ORC6, KRT1, TST, SGCE, MAPK8IP2, EPSTI1, HSPE1, CEBPB, C1QA, APLNR, AREG, DUSP2, FABP2, FABP1, APOC2, AURKA, DYRK1A, ELOVL2, LEF1, MMP9, RIPK2, SPHK1, CXCL11, CXCL1, ZEB1, TAS2R4, CALR, F10, MIF, GMPR, TMPRSS2, ATP5MC2, KIF11, MYLK, ACAA2, CYP8B1, FASN, GINS1, ITGA2, H2AC25, IGFBP7, GLRX, GAL, GPX3, CDA, SFRP4, EZH2, MAPT, PCSK1N, TSPAN1, VNN1, POLD2, TLR6, TYMS, SLPI, LUM, REG1A, ABCD2, BAX, EPHA2, IL6ST, ITGB7, POLR2F
Column: ct9-11-e00210-s002.xlsx-ST5_-_GSEA-Unnamed_24
Caption: SUPPLEMENTARY MATERIAL

Genes (93): CXCL2, NKD1, PRDX5, HSD3B7, SEC14L2, GDNF, B2M, PMP22, GNAI1, CBR3, PLK1, IFI30, TNFSF11, VEGFA, NOC4L, LTC4S, BGN, F2RL2, CAPG, ACVR2A, UGDH, BST2, SRM, IER3, MAD2L1, CFH, GZMA, SAC3D1, CXCL11, SLC6A9, PSMA7, CENPA, CP, HLA-A, SLC38A3, TMEM158, HSPA5, UBE2N, APBB1, SOX9, HPRT1, APOC1, SIDT1, CD82, FGF18, DUSP2, CHAC1, CLPB, DDX10, SNAP25, CDK4, TNNC1, DES, SLC2A1, SLC3A2, GINS2, UBE2L6, AREG, KIF23, CXCL6, AR, KDELR3, C3, PPIA, FMO1, KRT8, BATF2, FBXO6, MADCAM1, TRIAP1, LAMP3, FBP2, LONP1, IL10RA, NDUFS7, MGLL, CD55, CCL4, HSD17B11, IDH2, ADAM12, ART3, FABP1, C1QA, ZYX, TPM3, GNA15, PRKDC, BIRC5, TNFSF10, DDX21, NXT1, SELENBP1
Column: ct9-11-e00210-s002.xlsx-ST5_-_GSEA-Unnamed_25
Caption: SUPPLEMENTARY MATERIAL

Genes (89): CKS1B, NOP2, SOCS1, SRM, BHLHE40, MAP7, GFUS, CDC42EP1, TMT1B, ATP6V0C, SPHK1, SLC22A4, ENPEP, PSME2, EPHA2, MMP10, PEX11A, SCD, TIMP1, HLA-DQA1, MALL, HPN, HSPB2, HLA-DOB, SCN8A, BUB1, PGM1, SORBS1, GAPDH, RAD54L, NECTIN1, PPARGC1A, CXCL11, NME1, CCNB2, CXCL10, SLIT2, KRT19, TNFSF10, PTGES, TP53, TM7SF2, TNFRSF8, CLU, CD44, PDZK1, VTN, ACAA2, G0S2, POLR2E, HYAL2, MXD1, POLD2, EIF1, POLR2F, NSDHL, IFITM2, CLDN5, CXCL1, TAL1, CROT, OLFM1, MYO15A, KHSRP, CCN2, QSOX1, TIMP2, TPM2, CENPE, SERPINE1, PUS1, ANXA9, IL6, TMEM176B, HSD11B2, EFEMP1, ADAM9, CXCL2, EXOSC4, NEK2, SCG3, AEN, MMP3, EMP1, EIF5A, SLC7A1, RIPK2, PEA15, TNNI3
Column: ct9-11-e00210-s002.xlsx-ST5_-_GSEA-Unnamed_26
Caption: SUPPLEMENTARY MATERIAL

Genes (87): TST, GAPDHS, TUBA4A, LDHA, SSPN, CD44, ALDOA, KIF15, GAL3ST1, PENK, PPRC1, LTC4S, PRNP, THRB, RRM2, RPA3, PMEPA1, PDPN, ISG20, NDUFB6, PRRX1, IL1A, PTPRM, CMKLR1, TRAK2, C1QA, STC1, AR, KIF18B, MALL, PDLIM3, GZMA, ST14, F12, LAMC2, ITGB4, CLDN8, RPL39L, SLC7A11, TFF1, CRB3, SFRP4, MYD88, RGS1, ATF3, ARFGAP1, IPO4, MCM7, SULT1A1, CXCL13, RBP4, NECTIN2, PSMB9, HDAC9, CYP4F2, CD14, MTHFD2, TCHH, MCM2, LEAP2, HSP90AB1, FN1, NR4A1, GPX4, SERPINA1, PRSS36, MATN3, IRAK2, LUM, JAM3, SERPING1, PSEN2, CMBL, NR3C1, OGFR, KIF2C, SRPRB, MAPT, HMMR, CCN5, REEP1, CLIC2, NOLC1, CEBPB, FBLN5, IL2RG, PTRH2
Column: ct9-11-e00210-s002.xlsx-ST5_-_GSEA-Unnamed_27
Caption: SUPPLEMENTARY MATERIAL

Genes (82): LIMA1, COL1A2, HSPA5, BHLHE40, TRIM58, COL12A1, CXCL9, PTTG1, KARS1, FADS2, TMEM176B, SKP2, DLGAP5, TIMM10, AURKA, SLC25A23, RNF19A, KIF4A, CXCL6, OMD, ACHE, PRAF2, CLDN9, IER3, CXCL8, ACTG1, ALDOB, NDUFA7, PLK1, HMGCS2, SLC3A2, CLDN8, UBE2L6, AHNAK, PSMG1, IL18RAP, MMP14, WDR43, PDLIM3, C3, IRAK1, RHOD, CKS1B, ELOVL5, GZMA, F2R, CXCR4, LIF, DUSP1, EDN2, SGCA, ORC6, TPSAB1, DBF4, KIF5C, BANK1, IL2RG, CXCL10, KRT18, MMP9, SOCS1, ITGB3, CCL19, XDH, RPS2, NUSAP1, TP53, NQO1, VCAN, PRDX5, RHOB, NPTX2, DHCR7, APOC1, SELL, MTHFD2, F10, RFC4, CA2, NPHP1, RETSAT, INHBB
Column: ct9-11-e00210-s002.xlsx-ST5_-_GSEA-Unnamed_28
Caption: SUPPLEMENTARY MATERIAL

Genes (79): ENO1, TIMP1, NUSAP1, IGFBP7, ITGB3, CALR, ARHGEF6, IL10RA, BGN, RIPK2, PCSK4, CCNE1, DCN, PYCR1, ASNS, TAP1, GZMA, MMP10, SPP1, PBX2, NUPR1, CCN5, ENPP2, DLGAP5, CD8B, CD81, KRT18, PPAN, POLD2, GAPDHS, DUSP14, MGLL, SORBS1, SQLE, HBEGF, ITGA2, HSPE1, CDO1, AQP9, KDELR3, PF4, GP1BA, HPN, IL6, GFUS, TLR7, SERPINE2, POLR2D, TAGLN, SERPINE1, SCARB1, ACOX1, CDKN3, CCL5, RIOK3, CEBPB, LMO2, WFS1, BIK, TCL1A, NOTCH1, NOP16, MRPL11, B3GALT6, HSPA5, TENT5C, IFITM3, IER3, MDH2, GNA15, CD82, HSPB8, F2RL2, PNO1, NPY1R, LY86, MYBBP1A, CXCR3, CTPS1
Column: ct9-11-e00210-s002.xlsx-ST5_-_GSEA-Unnamed_29
Caption: SUPPLEMENTARY MATERIAL

Genes (79): CCL5, CCL11, KLKB1, LIF, SPI1, MCM2, JUNB, F2R, NOP14, CSF2RB, SOX9, MDK, PAICS, IL33, CCL24, CAV1, JUN, KIF15, ADAM17, ADAM9, ECM1, CXCL10, GSTO1, GPX1, PPT1, CD37, CCR7, SPARCL1, SPEG, IL10, SYT12, CDC25B, PIF1, HSPA5, HMGA1, IL13RA2, MMP14, BAX, HLA-DMA, BHLHE40, TNNC2, MMP15, RHOF, DHCR7, MXI1, NQO2, DKK1, MGP, CD82, CCT3, PSMB9, AEBP1, CDKN2A, P2RX6, NOS1, PSMB8, RBCK1, NDRG2, ADGRL2, UBE2L6, RIOK3, LDHB, IER3, FECH, IDO1, ACADM, GPC4, NOP16, BCL2, DDIT4, POLR2J, AKT3, G0S2, PSMB10, CTSE, GCLC, PHB1, REEP1, COL12A1
Column: ct9-11-e00210-s002.xlsx-ST5_-_GSEA-Unnamed_30
Caption: SUPPLEMENTARY MATERIAL

Genes (75): FZD1, YRDC, NPM1, GPD1, SEC14L2, OSM, CXCL8, DHRS2, FBLN1, KIF2C, OASL, DDIT4, HCLS1, IER3, BIRC5, CDK2, CXCL6, ADIPOQ, CCL5, USP18, G0S2, TMEM176A, AGRN, RPL39, KPNA2, TIMP1, NOLC1, IFI30, RABEPK, ADRA1B, TM4SF1, AREG, GJA5, CLVS1, CES1, MSRB1, LDHB, ERO1A, WFS1, ITGA2, SVIL, PLK1, KLK11, SHMT2, PIK3R5, PIK3CD, ITSN1, CCT3, SIDT2, CCNF, HMGCS2, RPL18, SELENBP1, CCT6A, ATP6AP1, NOS1, RFC2, CCNE1, MAP3K20, ATRX, BUB1, GSTM1, TNFSF10, CPT1A, BHLHE40, MUC1, GAS1, TGFB2, SYNPO, IL1B, ARF4, ETFB, CAVIN3, IL11, PIGR
Column: ct9-11-e00210-s002.xlsx-ST5_-_GSEA-Unnamed_31
Caption: SUPPLEMENTARY MATERIAL

Genes (74): HLA-C, IARS1, MAML1, TOP2A, HSPA5, MEFV, KRT17, CXCL9, NEK2, TIMP1, PCNA, PTGFR, F8, VEGFA, PGM1, BHLHE40, CITED2, CD82, ITGB4, HSPB8, GAPDHS, PRKCG, ECM2, F2RL2, IL6, FYB1, RAD51, CKB, TPD52L1, ACOX1, KIF4A, EMP1, GMPS, IL1B, KRT13, NOLC1, ATP6AP1, NOS1, CFH, LAMC2, SPINT2, PDZK1, TCOF1, YWHAE, ADAM9, AQP3, CPEB3, TSPAN1, STMN1, MMP14, ISG20, LSM4, FMO1, GNL3, SOCS1, KLK1, GZMA, PSMA7, TDO2, ADRM1, FSCN1, HKDC1, FAS, SUV39H1, MDH2, TGFB2, ALDOC, PHLDA2, ELL2, B2M, PRSS2, FCGR1A, PPIA, SERPING1
Column: ct9-11-e00210-s002.xlsx-ST5_-_GSEA-Unnamed_32
Caption: SUPPLEMENTARY MATERIAL

Genes (73): TBCD, CENPA, TUBB2A, IKZF1, S100A4, NOP14, ABCB6, IFI27, CDC20, TPM2, VNN1, RUVBL2, NOP16, PHGDH, CDCA3, HTRA1, BATF2, ECI2, CX3CL1, OLFML3, GNPDA1, H2AX, USP15, APOC1, XDH, CD44, BCL2, MMP1, CAPN9, RPS3A, UMPS, TPD52L1, CXCR4, PTTG1, LYN, ANPEP, PLEK2, FGA, WAS, HMGB2, TACR1, SPHK1, CDC45, TNFRSF11B, KCNMB1, TRAT1, ITGA7, CXCL6, FMO1, KIF11, NCSTN, GRB7, SOCS2, HSPD1, ATP2B4, DCTPP1, CYP2C18, AMPH, IL1B, EPHX2, KRT19, BIN1, RFC4, PSME2, PRKCA, MYBBP1A, GPI, POLR2I, WFS1, PLAAT3, OASL, PTPRC, BID
Column: ct9-11-e00210-s002.xlsx-ST5_-_GSEA-Unnamed_33
Caption: SUPPLEMENTARY MATERIAL

Genes (70): TSPO, TIMP3, FBLN1, RACGAP1, NFIB, THBS2, SNRPD2, KPNA2, ISG20, TUBGCP3, SPHK1, TOMM40, OGFR, UMPS, ITIH5, COL3A1, MT3, BST2, MRPS15, CD81, TYRO3, ACOX1, MSX1, DUSP2, SGK1, CRYAB, CPT2, SF3B3, CLDN4, G6PC1, ACADM, EZH1, WARS1, CCL4, LTB, IER3, RBP4, PLAUR, LDHA, ACKR3, GINS2, SERPINA1, PSPH, TGFB2, TIAM1, IL1B, TNFSF15, SLC2A5, MAPT, NLGN3, YRDC, PDIA6, DDX60, CDK2, SDC4, TST, LAS1L, CDKN3, FOXC1, HMGA1, VWA5A, ANXA4, PDE6B, ME1, PTGES, HDAC11, GLA, CTSS, EMP3, SERPINE1
Column: ct9-11-e00210-s002.xlsx-ST5_-_GSEA-Unnamed_34
Caption: SUPPLEMENTARY MATERIAL

Genes (65): FYB1, LGALS3BP, PTGDS, ACKR3, NQO1, CLIC3, TNFAIP6, ITPA, NPM1, GSTO1, HLA-DRA, C1R, POLR3G, KIF5A, HEY1, RHOH, BMP2K, AQP9, P2RX6, ANXA9, MMP14, KIF4A, RBCK1, JUP, BATF, CKB, IL1B, BUB1, SUCLG2, GNB2, DDIT4, TOMM22, PLK1, TST, MYLK, HMOX1, CCL4, GLA, ST8SIA4, SPON1, HSD11B1, IGFBP2, ADCY9, CLDN11, APLNR, CAPN9, SERPINH1, GPX4, KLK1, HPRT1, JUN, PDPN, EGR2, TFF3, WDR90, RACGAP1, CDC25B, GRWD1, DUSP2, PKLR, MIOX, TM4SF1, PA2G4, SERPINE1, MID1IP1
Column: ct9-11-e00210-s002.xlsx-ST5_-_GSEA-Unnamed_35
Caption: SUPPLEMENTARY MATERIAL

Genes (61): TYMS, NOP56, TFDP1, SPARC, CD46, IER2, STC1, MAP4K1, CD55, SOX9, GSTO1, CDKN1A, KRT18, CCL22, LEF1, RRM2, RSL1D1, NPY4R, CEP250, STIP1, CDK1, EIF3J, PSMB10, SORBS1, RRAS, AEN, CLDN7, IL6ST, RBP4, TTK, HLA-DMB, IGF1, TFF1, LTB, NDUFC2, IL6, FRAT1, PVR, CXCL8, PA2G4, CMKLR1, ITGA2, LARGE1, DUSP2, TNFRSF11B, PPAN, KRT13, UBE2L6, HSD17B11, SERPINE1, HSD11B1, PEMT, GZMK, PLOD1, FABP4, KPNA2, CCL20, HOXB9, JUN, ZNF185, ST14
Column: ct9-11-e00210-s002.xlsx-ST5_-_GSEA-Unnamed_36
Caption: SUPPLEMENTARY MATERIAL

Genes (60): ITGA7, KIF3C, STAT4, EBI3, NUDT11, CDC20, TLR1, GPX4, MAD2L1, IL6, PPP4C, TAP1, IFNGR2, RBP4, CTNNB1, IMPDH2, IER3, EEF1E1, MELK, ALDOA, LAMB3, CCNF, SERPINE1, LXN, AKT3, TSPAN13, MRTO4, KPNA2, MYCN, TP53, HMMR, CAPG, RPS3A, NOD2, ARG2, LOXL2, GZMB, AQP9, PLAAT3, CCL5, FEZ1, CCNB2, RPS14, PRKN, DHRS2, CCN5, FDXR, CCN2, GALK1, GRPEL1, PTGER2, HNRNPA3, ODC1, HMOX1, LARGE1, SCN1B, EGR1, MEF2C, HSPE1, GPR18
Column: ct9-11-e00210-s002.xlsx-ST5_-_GSEA-Unnamed_37
Caption: SUPPLEMENTARY MATERIAL

Genes (54): SOCS1, SQLE, IL1B, GP1BA, ENPP2, RBPJ, GNL3, EMP1, RFC4, NDUFS6, SLC1A4, NOLC1, SPRY4, FLNA, H2AX, REG1A, IMP4, HBEGF, GAPDHS, ACHE, TK1, KIF20B, RPS10, CTSS, PLAC8, ITGB2, CCL20, EBP, ME1, COL5A1, UXT, TIAM1, LRRC15, TIMP3, TPSAB1, AOX1, NPY4R, CDK1, SIK1, AKAP12, IL6, PSMB8, RACK1, PPIB, PBX2, PLK4, PPA1, B4GALT2, HTRA1, TPD52L1, IFNGR2, WWC1, SCHIP1, ST3GAL4
Column: ct9-11-e00210-s002.xlsx-ST5_-_GSEA-Unnamed_38
Caption: SUPPLEMENTARY MATERIAL

Genes (50): TIMP1, POLR1H, CPT2, MAD2L1, CKM, IFITM3, TGM2, MAPK8IP2, VCAN, PODXL, NOP56, COMP, MCM2, VDAC1, CD207, PABPC1, LUM, YIF1A, PCNA, DUSP1, PRC1, CACYBP, SELL, PGD, PTPRR, UBE2L6, CXCL8, LSP1, DAP, CYP26B1, IRS2, AXIN2, AGRN, EXO1, B2M, PES1, USP18, FOXC1, HOXD11, MMP14, DDIT4, LMNB1, PCP4, PINK1, WFS1, MMP15, IL6, ALDOC, EIF1, OLR1
Column: ct9-11-e00210-s002.xlsx-ST5_-_GSEA-Unnamed_39
Caption: SUPPLEMENTARY MATERIAL

Genes (45): ASF1B, IGF1, HLA-A, TGM2, CD302, CCNA2, MCM3, HLA-DMA, PLOD3, MTHFD2, NGF, EIF5A, SLC1A4, ITGA2, IL6, IFITM3, SLC1A5, AP2S1, G0S2, NIP7, SPHK1, PSMD14, F2R, TUBGCP3, ATP6V1G1, ETS2, FZD8, FMO1, PTPRC, GPX4, NOC4L, SOCS1, NANP, TIMP1, S100A9, AMIGO2, RPL14, SIDT1, ATOX1, DOCK2, LSR, SELENOP, CCL4, TFF3, CSF3
Column: ct9-11-e00210-s002.xlsx-ST5_-_GSEA-Unnamed_40
Caption: SUPPLEMENTARY MATERIAL

Genes (41): SDC4, PRKN, SERPINE1, GSS, CDK1, KIF20A, CD8A, TALDO1, CCN2, NOLC1, MT3, SUV39H1, AKR1C2, DHCR7, C1R, RANBP1, PRC1, INSIG1, F8, SCG3, TNFRSF1B, CXCL6, BCL10, PTTG1, ACTA2, S100A4, ANGPT1, ISG20, COL2A1, LRRC15, HSD11B2, CACNA1H, TFB2M, F2RL1, CDC25A, JAG2, APRT, HSPB1, TFAP2C, IFI27, DARS1
Column: ct9-11-e00210-s002.xlsx-ST5_-_GSEA-Unnamed_41
Caption: SUPPLEMENTARY MATERIAL

Paper: PMC7386360 (part 1 of 2)
